Source: Rummagene, which extracts columns of genes from supplementary tables. Genes are given as human symbols even where the study used another organism, and not in the table's order.

Genes (2490): A3GALT2, AADAC, AADAT, AANAT, AARS1, AASDH, AASS, AATF, ABAT, ABCA1, ABCA12, ABCA7, ABCB6, ABCC1, ABCC5, ABCC9, ABCD1, ABCD2, ABHD3, ABHD5, ABI1, ABI2, ABL1, ABR, ACAA2, ACADM, ACADS, ACAN, ACAT1, ACE, ACER1, ACMSD, ACOT12, ACOT4, ACOT7, ACOT8, ACSF3, ACSL1, ACSL3, ACTA1, ACTR1A, ACTR1B, ACTR2, ACTR3, ACTRT1, ACVR1C, ADA, ADAM10, ADAM8, ADAMTS13, ADAMTS18, ADAMTS5, ADAMTS7, ADAMTS9, ADAR, ADARB1, ADCY1, ADCY2, ADCY3, ADCY5, ADCY6, ADCY8, ADCYAP1, ADCYAP1R1, ADD1, ADD2, ADGRL1, ADH1B, ADH4, ADH5, ADK, ADM, ADNP, ADORA1, ADORA2A, ADORA2B, ADRA1A, ADRA1B, ADRA2A, ADRA2B, ADRA2C, ADRB1, ADRB2, ADSL, ADSS1, ADSS2, AFG3L2, AFMID, AGAP2, AGBL1, AGER, AGL, AGO2, AGO3, AGPAT1, AGPAT2, AGR2, AGRP, AGT, AGTPBP1, AGTR1, AGTR2, AGXT, AHCY, AHCYL1, AHSG, AIF1, AK2, AK6, AK7, AKAP13, AKAP3, AKAP8, AKAP8L, AKAP9, AKR1A1, AKR1B1, AKR1B10, AKR1C4, AKT1, AKT2, AKT3, ALAD, ALAS2, ALB, ALDH1A1, ALDH1A3, ALDH1L1, ALDH2, ALDH6A1, ALDOA, ALG10B, ALG3, ALKBH2, ALKBH3, ALOX12, ALOX12B, ALOX5, ALS2, ALYREF, AMER1, AMH, AMHR2, AMOT, AMPD3, ANAPC4, ANGPT1, ANK1, ANK2, ANK3, ANKFY1, ANKRD17, ANKRD54, ANKRD6, ANKS4B, ANO4, ANO6, ANP32B, ANXA1, ANXA2, ANXA5, AOC1, AP1G1, AP1M2, AP2A1, AP2B1, AP2M1, AP2S1, AP3D1, AP3M1, AP3M2, AP3S2, APBA1, APC2, APELA, APEX1, APIP, APLF, APOA1, APOA2, APOA5, APOB, APOBEC2, APOBEC3D, APOBEC3H, APOC1, APOC2, APOC3, APOD, APOE, APOH, APP, APPL2, AQP1, AQP11, AQP2, AQP3, AQP7, AQP9, AR, ARAP1, AREG, ARF1, ARFGEF1, ARFRP1, ARG2, ARHGAP42, ARHGDIB, ARID2, ARID5A, ARIH2, ARL13A, ARL13B, ARL2, ARL4A, ARL6IP1, ARL6IP5, ARMCX5-GPRASP2, ARPC2, ARPC4, ARPC5, ARPP19, ARX, ASCL1, ASIC2, ASL, ASPM, ASS1, ASTL, ASTN2, ASXL1, ATF1, ATF2, ATF4, ATF5, ATF6B, ATG14, ATG7, ATG9B, ATM, ATMIN, ATP11B, ATP11C, ATP13A2, ATP1A1, ATP1A2, ATP1B1, ATP2A1, ATP2B4, ATP5MG, ATP5PD, ATP6AP1, ATP6AP2, ATP6V0E2, ATP6V1G3, ATP7A, ATP8A1, ATPSCKMT, ATRX, ATXN1L, ATXN2L, AUTS2, AVIL, AVPR1A, AWAT1, AWAT2, B3GALT6, B3GALT9, B3GLCT, B3GNT2, B3GNT3, B4GALNT1, B4GALNT2, B4GALT1, BABAM1, BACE1, BACE2, BAD, BAK1, BASP1, BATF, BAX, BBS4, BBS5, BCAP31, BCDIN3D, BCL11A, BCL2L10, BCL2L11, BCOR, BET1, BICD2, BIN1, BIN3, BIRC2, BLCAP, BLOC1S3, BMP10, BMP4, BMPER, BPNT1, BRD4, BRD8, BRF1, BRINP1, BSPH1, BTBD9, BTN2A2, BTN3A3, BUD23, C12orf57, C14orf39, C1QTNF1, C1QTNF2, C1QTNF3, C1QTNF4, C2CD3, C6orf89, C9orf72, CACNG2, CACNG3, CALCOCO2, CALCRL, CAMKK2, CAP1, CAPN10, CAPN7, CARD16, CARM1, CARMIL2, CASC3, CATSPER1, CAV2, CBL, CBLB, CBLC, CCBE1, CCDC182, CCDC22, CCDC66, CCDC69, CCDC78, CCL26, CCL4, CCM2L, CCN1, CCN2, CCN3, CCR1, CCR4, CCR5, CCR6, CCR7, CCR9, CCSAP, CCT2, CCT4, CCT7, CD109, CD160, CD1B, CD200R1, CD226, CD24, CD274, CD2AP, CD300A, CD300H, CD300LF, CD52, CD55, CD96, CDC20B, CDC37, CDCA5, CDH11, CDH13, CDH17, CDH2, CDH3, CDH4, CDH5, CDH6, CDH8, CDK2, CDK2AP2, CDK4, CDK5, CDK6, CDK7, CDK9, CDKN1A, CDKN1B, CDKN1C, CDKN2A, CDKN2B, CDKN2D, CDKN3, CDO1, CDS1, CDSN, CDX1, CDX2, CEACAM5, CEBPA, CEBPB, CEBPG, CEBPZ, CEL, CELA1, CELF3, CENPA, CENPC, CENPE, CENPV, CEP120, CEP250, CEP295NL, CEP43, CERS1, CERS2, CERT1, CES1, CETN2, CETP, CFAP53, CFDP1, CFHR4, CFL1, CFL2, CFTR, CGAS, CHAD, CHADL, CHAF1A, CHAT, CHCHD4, CHD5, CHEK1, CHEK2, CHERP, CHGA, CHI3L1, CHIA, CHIT1, CHKA, CHL1, CHML, CHMP2A, CHMP2B, CHMP4B, CHP1, CHRM1, CHRM3, CHRM5, CHRNA1, CHRNA3, CHRNA4, CHRNA7, CHRNB2, CHRND, CHST4, CHTOP, CHUK, CIB1, CIB2, CIDEA, CIDEB, CISH, CIT, CITED1, CITED2, CKB, CKM, CLASP1, CLASP2, CLC, CLCF1, CLCN2, CLCN3, CLDN19, CLDN4, CLEC16A, CLEC4M, CLEC5A, CLGN, CLIC2, CLN3, CLN5, CLP1, CLPX, CLTC, CLU, CMKLR1, CMPK2, CMTM5, CMTM7, CMTR1, CNGB1, CNIH2, CNKSR3, CNMD, CNN2, CNN3, CNOT6L, CNP, CNPY2, CNR1, CNR2, CNTF, CNTN4, CNTNAP2, CNTROB, COBL, COG5, COL11A1, COL11A2, COL16A1, COL1A1, COL1A2, COL2A1, COL3A1, COL4A1, COL4A2, COL4A4, COL5A1, COL5A2, COL6A2, COLEC10, COMMD1, COMP, COMT, COPS5, COPS6, COPS7A, COPS8, COQ7, CORIN, CORO1A, COX10, COX11, COX15, COX17, COX4I1, CPA2, CPB2, CPLX1, CPS1, CPSF6, CPT1A, CPT1B, CR1, CRABP1, CRABP2, CRACR2B, CREB1, CREB3, CREBBP, CRH, CRHBP, CRHR1, CRHR2, CRIP1, CRK, CRKL, CRP, CRTAP, CRTC2, CRX, CRY1, CRY2, CRYAB, CRYL1, CRYM, CRYZL2P-SEC16B, CSF1, CSF1R, CSF2, CSF3R, CSH2, CSK, CSNK1A1, CSNK1E, CSPG5, CST1, CST3, CST8, CT45A10, CTAGE4, CTAGE8, CTBP1, CTBP2, CTCF, CTDNEP1, CTH, CTHRC1, CTLA4, CTNNA2, CTNNB1, CTNND1, CTNS, CTPS1, CTRB1, CTSC, CTSG, CTSH, CTSK, CTSV, CTSZ, CTU2, CWC27, CX3CR1, CXADR, CXCL13, CYB5A, CYBA, CYBB, CYCS, CYFIP1, CYFIP2, CYGB, CYLD, CYP11A1, CYP11B1, CYP11B2, CYP19A1, CYP1A1, CYP1A2, CYP1B1, CYP24A1, CYP26A1, CYP27B1, CYP2A6, CYP2C19, CYP2D6, CYP2R1, CYP3A4, CYP3A7, CYP46A1, CYP4A11, CYP4B1, CYP4F3, CYP4F8, CYP7A1, CYSLTR1, DAB1, DAB2, DAB2IP, DACH1, DAG1, DAND5, DAO, DAPK1, DAPK2, DAPK3, DAXX, DBH, DBN1, DBX1, DCANP1, DCC, DCDC1, DCK, DCLK2, DCN, DCP1B, DCP2, DCST1, DCT, DCTD, DCTN1, DCTN2, DCUN1D3, DDAH2, DDB1, DDC, DDIT3, DDT, DDX1, DDX10, DDX11, DDX17, DDX39A, DDX3X, DDX5, DEAF1, DEFA1, DEFA3, DEFB1, DEFB106A, DEFB114, DEFB130B, DERPC, DES, DFFA, DFFB, DGKK, DGKQ, DHDH, DHFR, DHFR2, DHODH, DHPS, DHRS2, DHRS7B, DHRS9, DHX36, DHX9, DICER1, DIO1, DIO2, DIO3, DKC1, DKK1, DKK3, DKKL1, DLAT, DLC1, DLD, DLG1, DLG2, DLG4, DLL1, DLL3, DLST, DLX1, DLX2, DLX3, DLX5, DMBT1, DMC1, DMD, DMPK, DMRT1, DMRT2, DMTN, DNA2, DNAAF1, DNAAF4, DNAH1, DNAH5, DNAJA2, DNAJB2, DNAJB6, DNAJB8, DNAJC15, DNAJC24, DNAL4, DNASE1L3, DNM1L, DNM2, DNMT1, DNMT3A, DNMT3B, DNPH1, DOCK11, DOCK2, DOCK3, DPAGT1, DPEP1, DPP4, DPY19L1, DPYS, DPYSL3, DR1, DRC4, DRD1, DRD2, DRD3, DRD4, DRD5, DROSHA, DSC2, DSG2, DTX3L, DTYMK, DUOXA2, DUSP1, DUSP10, DUSP12, DUSP18, DUT, DVL1, DVL2, DVL3, DYNC1H1, DYNLL2, DYRK1A, E2F1, E2F3, E2F7, EARS2, EBI3, ECI2, ECM1, ECPAS, ECT2, EDA, EDC4, EDDM3A, EDIL3, EDN1, EDNRB, EEF1A1, EEF2K, EFEMP1, EFNA1, EFNA5, EFNB2, EFS, EGF, EGFR, EGLN1, EGLN2, EGLN3, EGR1, EGR2, EGR3, EHD1, EHD2, EHD3, EHMT2, EID2, EIF1, EIF2AK4, EIF2D, EIF2S1, EIF2S3, EIF3A, EIF3K, EIF3M, EIF4G1, EIF5A, EIF6, ELANE, ELAVL1, ELF4, ELF5, ELOVL5, EMB, EME1, EMG1, EMILIN1, EML2, EMP2, EMX1, EMX2, EN1, ENAM, ENDOG, ENG, ENO1, ENO2, ENPP1, ENPP2, ENPP7, ENTR1, EP300, EPAS1, EPB41L2, EPB41L3, EPB42, EPHA2, EPHA4, EPHA7, EPHA8, EPHB1, EPHB2, EPO, EPOP, EPOR, EPS15, EPS8, EQTN, ERAL1, ERBB4, ERC2, ERCC1, ERCC2, ERCC3, ERCC4, ERCC6, ERCC8, EREG, ERLIN1, ERLIN2, ERN1, ERN2, ESR1, ESRRB, ESYT1, ETFB, ETS1, ETS2, ETV2, ETV5, EVC, EVC2, EVI5L, EVX1, EXOC5, EXOC8, EXOSC2, EXOSC3, EXOSC6, EXOSC7, EXOSC8, EXT2, EYA1, EZH1, EZH2, F12, F2, F2R, F2RL1, F7, FA2H, FABP3, FABP5, FAF1, FAIM2, FAM107A, FAM3C, FAM91A1, FANCD2, FAR2, FARP1, FARSB, FASLG, FASN, FASTKD2, FBL, FBLN5, FBN1, FBP1, FBXL7, FBXO32, FBXO4, FBXO45, FBXO5, FCER1G, FCER2, FCGR2B, FCHO2, FCN2, FCRL3, FCSK, FDXR, FECH, FEM1B, FEN1, FER, FGB, FGF1, FGF10, FGF13, FGF14, FGF2, FGF4, FGF7, FGF8, FGF9, FGFBP3, FGFR1, FGFR2, FHL2, FITM2, FKBP1B, FLCN, FLII, FLNA, FLOT1, FLRT2, FLT3LG, FLT4, FMC1, FMN1, FMO2, FMR1, FN1, FNDC3A, FOLR1, FOS, FOXA2, FOXC1, FOXC2, FOXD1, FOXE1, FOXE3, FOXF1, FOXG1, FOXJ1, FOXN3, FOXN4, FOXO1, FOXO3, FOXO6, FOXP3, FPR2, FRAT1, FRS2, FRY, FST, FSTL3, FSTL4, FTH1, FTL, FTSJ3, FUCA2, FUOM, FUT1, FUT8, FUT9, FYN, FZD10, FZD2, G3BP1, G6PC1, G6PD, GAA, GABARAP, GABRA1, GABRE, GABRR3, GAD1, GADD45A, GADD45G, GAK, GAL, GALE, GALM, GALNT1, GALR1, GAP43, GAPDH, GART, GAS6, GATA1, GATA2, GATA3, GATA5, GATA6, GBA1, GBP1, GBP5, GBX1, GBX2, GCH1, GCKR, GCLC, GCLM, GCN1, GCNT1, GCSH, GDF11, GDF2, GDF7, GDF9, GDI1, GDNF, GEM, GEN1, GET4, GFAP, GFI1, GFPT1, GFY, GGA1, GGT1, GH1, GHR, GHRH, GHRL, GHSR, GIMAP7, GIPC1, GJA5, GJB4, GJB6, GJC1, GJD3, GJD4, GJE1, GK5, GLA, GLI1, GLI2, GLI3, GLMN, GLRA2, GLRX2, GLRX3, GLS, GLTP, GLTPD2, GLUD1, GLYAT, GLYATL2, GMFB, GMPR, GNA11, GNA13, GNAI2, GNAT1, GNAT3, GNB5, GNE, GNLY, GNPDA1, GNPDA2, GNRH1, GOLGA2, GOLGA8R, GOT1, GOT1L1, GPAT4, GPBAR1, GPC1, GPC3, GPC6, GPER1, GPHN, GPIHBP1, GPLD1, GPM6B, GPNMB, GPR161, GPR18, GPR183, GPR34, GPR35, GPR4, GPSM1, GRAMD4, GRB10, GREM1, GRIA1, GRID2, GRIK2, GRIK3, GRIN1, GRIN2A, GRIN3B, GRINA, GRIP1, GRK2, GRM2, GRN, GSC, GSDME, GSK3A, GSK3B, GSN, GSTM2, GSTO2, GSTP1, GSTZ1, GSX1, GSX2, GTF2H2, GTF2IRD2B, GUCA1A, GUCA1B, GUCY1A1, GUCY1A2, GZMA, GZMH, H1-5, H1-8, H2BC1, H3C14, H4C16, HABP4, HACD2, HAGH, HAS2, HAX1, HBEGF, HBS1L, HCN4, HDAC1, HDAC2, HDAC5, HDAC6, HDDC2, HDLBP, HEBP2, HENMT1, HES1, HES5, HEY1, HEY2, HFE, HGF, HHLA2, HIBADH, HIF1A, HILPDA, HIP1, HIPK1, HIPK2, HIPK3, HK1, HLA-A, HLA-B, HLA-DMB, HLA-DOA, HLA-E, HLA-G, HLX, HMG20A, HMG20B, HMGA1, HMGB1, HMGB2, HMGB4, HMGCL, HMGCR, HMGXB4, HMOX1, HNRNPA1, HNRNPA2B1, HNRNPR, HNRNPU, HOXA1, HOXA5, HOXB13, HOXB3, HOXD9, HPCA, HPGD, HPGDS, HPN, HPRT1, HPSE, HPX, HRAS, HRC, HRG, HRH3, HS6ST3, HSCB, HSD17B10, HSD17B11, HSD3B1, HSF1, HSFX1, HSFX2, HSP90AA1, HSP90AB1, HSPA1A, HSPA4, HSPA9, HSPB1, HSPB6, HSPH1, HTD2, HTR1D, HTR2A, HTR2B, HTRA2, HTT, HUS1, HUS1B, HUWE1, HYKK, HYOU1, ICAM1, ICE1, ID1, IDE, IDH1, IDH2, IDI1, IDO2, IFIT1, IFITM2, IFITM3, IFNL1, IFRD1, IFT54, IGF1, IGF2, IGF2BP1, IGFBP5, IGLL5, IKBKB, IKZF1, IL10, IL12B, IL17F, IL17RA, IL17RE, IL18, IL18BP, IL1A, IL1B, IL1R1, IL1RAPL1, IL1RN, IL2, IL23R, IL24, IL27, IL2RG, IL31RA, IL34, IL36RN, IL4, IL40, IL4I1, IL4R, IL5, IL6R, IL6ST, IL9, IMMP1L, INAVA, ING2, INHA, INHBA, INPP4A, INPP5F, INPP5J, INS, INSL5, IPCEF1, IQCF1, IQCJ-SCHIP1, IRAK3, IREB2, IRF1, IRF9, IRGM, IRX2, ISCA2, ISG20, ISL1, ITGA2, ITGA4, ITGA5, ITGA6, ITGAM, ITGB2, ITGB3, ITK, ITPK1, ITPKB, IVD, JADE2, JAG1, JAK1, JAK3, JAKMIP1, JAML, JARID2, JDP2, JMJD1C, JMJD6, KANK1, KARS1, KASH5, KAT2A, KAT5, KAT7, KATNA1, KATNB1, KCNA5, KCNB1, KCNE3, KCNE5, KCNJ18, KCNJ2, KCNK18, KCNMB3, KCNQ1, KCTD11, KCTD7, KDELR1, KDF1, KDM1A, KDM1B, KDM3A, KDM4B, KDM4C, KDM5B, KDM6B, KERA, KIF1B, KIF1C, KIF20A, KIF3A, KIF4B, KIF5A, KIFAP3, KISS1, KIT, KITLG, KLC1, KLF14, KLF2, KLHL3, KLHL40, KLHL41, KLK14, KLK5, KLK8, KLRC4-KLRK1, KLRF2, KLRK1, KMT5A, KMT5B, KPLCE, KPNA3, KPNA6, KRABD2, KRT25, KRT6A, KRT71, KRTAP25-1, KRTAP4-9, KTI12, LBX1, LCLAT1, LDHA, LDLRAP1, LDOC1, LEF1, LEFTY1, LEO1, LEP, LEPROTL1, LETM1, LGALS1, LGALS16, LGALS3, LHFPL2, LIG1, LILRA2, LILRA4, LILRB1, LILRB2, LILRB4, LMNA, LOC102723475, LOX, LOXL1, LPAR1, LPAR6, LPCAT3, LPCAT4, LPIN1, LRCH1, LRCOL1, LRGUK, LRP1, LRP2, LRP4, LRP6, LRPPRC, LRRC15, LRRC38, LRRC8D, LRRK2, LRRTM2, LSM11, LSM14A, LSM6, LTB, LTB4R, LTBP3, LTF, LTO1, LUM, LY96, LYN, LYPLA1, LYPLA2, LYST, LZTS1, MAB21L2, MACROD2, MAD2L2, MAEA, MALSU1, MALT1, MAMLD1, MAN1A2, MAN1B1, MAN2A2, MAOB, MAP1A, MAP2K4, MAP3K2, MAP3K4, MAP4K1, MAPDA, MAPK1, MAPK13, MAPK14, MAPK15, MAPK8IP2, MAPK8IP3, MAPKBP1, MAPRE2, MAPRE3, MAPT, MARK2, MASP2, MAU2, MB, MBD3L2, MBNL2, MCMDC2, MCOLN2, MCRS1, MCTS1, MDH1B, ME1, ME3, MED1, MEF2C, MEGF8, MEI1, MEI4, MERTK, MESD, MESP1, METTL21C, MGLL, MICA, MICU1, MID2, MIEF2, MIF, MIMS2, MLC1, MLH1, MLLT11, MMAA, MMP19, MMP21, MMP24, MMP9, MOCS3, MORN4, MPC2, MPHOSPH6, MPP7, MPV17L, MRAP2, MRLN, MRPL28, MRPS27, MRPS31, MSH2, MSH3, MSH4, MSH6, MSN, MSRA, MSRB2, MSS51, MSTN, MSX1, MSX2, MTAP, MTBP, MTERF4, MTHFD2, MTHFD2L, MTHFS, MTIF3, MTLN, MTMR9, MTNR1B, MTO1, MTOR, MTPN, MUC12, MUC20, MUS81, MUSK, MX1, MYBBP1A, MYBL1, MYCBP2, MYF5, MYF6, MYH9, MYL9, MYLIP, MYLK, MYMX, MYO1A, MYO1C, MYO3B, MYO5A, MYO9B, MYOF, MYOG, MYOM3, MYSM1, N4BP2L2, NAA20, NAA30, NAA80, NAALAD2, NAALADL1, NACC2, NADK2, NAGS, NAMPT, NAPEPLD, NAXE, NBN, NCAPH, NCAPH2, NCK1, NCKAP1, NCKAP1L, NCOA2, NCOA7, NCSTN, NDC80, NDRG1, NDUFAF6, NDUFC2-KCTD14, NEBL, NEDD4L, NEFL, NEFM, NEIL2, NEK6, NEK7, NENF, NES, NEU3, NEU4, NEUROD1, NEUROG1, NFAM1, NFASC, NFATC3, NFATC4, NFIB, NIPA1, NIPBL, NIPSNAP2, NISCH, NKX2-3, NKX2-5, NKX2-6, NKX3-1, NLGN1, NLRC3, NLRP10, NLRP3, NLRP6, NLRP9, NME6, NMS, NMU, NMUR1, NNT, NOC2L, NOD1, NODAL, NOP10, NOP53, NOP58, NOS1, NOTCH1, NOTCH3, NOX1, NOXA1, NPC2, NPFFR2, NPHP3, NPLOC4, NPM1, NPM2, NPNT, NPPA, NPPC, NPRL2, NPTN, NPTXR, NR0B1, NR1H3, NR2E3, NR4A1, NR5A1, NRG1, NRG3, NRK, NSMCE2, NT5C3A, NTRK1, NTSR1, NUDT16, NUDT17, NUDT21, NUDT3, NUDT4, NUDT5, NUP205, NUP35, NUP50, NUP62, NUP88, NUS1, OAT, OAZ1, OBSL1, OCLN, OCSTAMP, ODAPH, OGA, OGFR, OLFM1, OLIG2, OLIG3, OPA1, OPN1MW3, OPTN, OR56A4, OS9, OSBPL11, OSBPL8, OSR1, OSR2, OST4, OTOGL, OTOL1, OTOP1, OTP, OTUD7A, OVGP1, OXA1L, OXT, OXTR, P2RX2, P2RX3, P2RX4, P2RY6, P3H3, P3H4, PACSIN2, PADI2, PADI4, PAICS, PAIP1, PAK2, PAK4, PALM3, PANO1, PANX3, PAOX, PAPOLA, PARK7, PARP1, PARP2, PARP3, PATL2, PAX1, PAX2, PAX6, PC, PCGF3, PCID2, PCK1, PCM1, PCNA, PCSK9, PDCD10, PDCD4, PDCD6, PDCD6IP, PDE10A, PDE12, PDE1A, PDE2A, PDE7B, PDE9A, PDGFA, PDGFB, PDGFRA, PDGFRB, PDIA3, PDK1, PDLIM5, PDPN, PEMT, PES1, PET117, PEX1, PEX26, PEX5L, PFKFB1, PFKFB2, PGLYRP2, PGLYRP3, PGP, PHB2, PHF19, PHF8, PHKG2, PHLPP1, PHOSPHO1, PHOX2A, PIAS4, PIBF1, PIERCE1, PIGK, PIGU, PIGW, PIH1D2, PIK3AP1, PIK3IP1, PIK3R4, PITX2, PKD1, PKD1L1, PKD1L2, PKD2, PKIG, PKP2, PLA2G2D, PLA2G4B, PLA2G4E, PLAAT3, PLCB1, PLCD3, PLCG2, PLCL2, PLD1, PLD6, PLEKHA7, PLEKHM2, PLK2, PLK3, PLK4, PLN, PLPPR5, PLXNA3, PLXNC1, PML, PMVK, PNKP, PNPLA6, PODXL, POFUT2, POGLUT3, POLA1, POLB, POLD3, POLG2, POLI, POLQ, POLR1A, POLR1G, POLR3F, POLR3H, POM121C, POMT1, POP1, POP7, POPDC1, POSTN, POT1, POU2F3, POU3F3, POU4F2, POU5F1, POU6F2, PPARD, PPARGC1A, PPARGC1B, PPIE, PPIF, PPM1A, PPP1R10, PPP1R13L, PPP1R15A, PPP2R1A, PQBP1, PRDM1, PRDM14, PRDM4, PRDM7, PRDX3, PRDX4, PREB, PRG3, PRICKLE1, PRKAA1, PRKCA, PRKD2, PRLH, PRMT5, PROCA1, PROM2, PROX2, PRPF19, PRPS1, PRR5, PRRT2, PRSS37, PRUNE2, PSEN1, PSMA8, PSMB11, PSMD14, PSME3, PTCRA, PTF1A, PTGES3, PTGES3L, PTGS2, PTK2B, PTP4A3, PTPN22, PTPN3, PTPRO, PTPRT, PTPRU, PUS10, PUSL1, PWP1, PYHIN1, PYURF, RAB10, RAB11FIP5, RAB21, RAB31, RAB38, RAB39A, RAB3GAP1, RAB3GAP2, RAB40B, RAB7B, RABEPK, RACK1, RAD50, RAD51, RAET1E, RAF1, RALBP1, RAMP1, RAMP2, RAMP3, RANBP9, RANGRF, RAP1A, RAPGEF1, RAPGEF3, RASA4, RASA4B, RASD2, RASGRP1, RASGRP4, RASSF8, RBCK1, RBFOX2, RBM14, RBM24, RBM7, RBP1, RBPJ, RBPMS, RC3H1, RCAN1, RCAN2, RCC1, RCL1, RCOR1, RDH10, RDH13, REEP3, REG3G, RFC3, RFFL, RFLNA, RFTN1, RFTN2, RFX6, RGCC, RGS14, RICTOR, RIDA, RIGI, RIPK3, RIPPLY2, RND1, RNF111, RNF125, RNF138, RNF157, RNF20, RNF207, RNF212B, RNF41, ROBO1, ROMO1, ROR2, RPGRIP1L, RPL11, RPL35, RPP30, RPRD1A, RPSA, RPUSD2, RRAGA, RRAGB, RRH, RRN3, RRS1, RSPO2, RSPO4, RTEL1, RTF1, RTN3, RTN4RL1, RUNDC3A, RUVBL2, RWDD3, RXFP2, RXYLT1, RYK, S1PR1, S1PR3, SAE1, SAMD8, SAMM50, SAP18, SARM1, SASH1, SATB2, SBNO2, SCAMP3, SCGN, SCN11A, SCP2D1, SCRIB, SDC1, SDF2L1, SDHA, SDR16C5, SDR42E2, SDS, SDSL, SEC23B, SEC24A, SEC24B, SEC61A1, SEC61B, SEC63, SEMA3A, SEMA3C, SEMA4D, SEMA6C, SENP5, SEPHS1, SERINC3, SERINC5, SERPINA3, SERPINB9, SERPINE1, SESN3, SETD2, SEZ6, SFRP1, SGF29, SGO2, SGPP2, SH2B3, SH2D3A, SH2D3C, SH3GL1, SH3PXD2B, SHANK2, SHLD3, SHOC1, SHPK, SHROOM2, SIGLEC11, SIGLEC14, SIK1, SIN3A, SIRPA, SIRT1, SIRT2, SIRT4, SIX2, SIX4, SLAMF6, SLAMF8, SLC11A2, SLC12A7, SLC13A5, SLC15A4, SLC16A10, SLC17A2, SLC17A4, SLC19A2, SLC22A12, SLC24A4, SLC25A10, SLC25A13, SLC25A15, SLC25A17, SLC25A25, SLC25A26, SLC25A29, SLC25A30, SLC25A4, SLC25A42, SLC25A45, SLC25A48, SLC25A5, SLC26A1, SLC26A2, SLC26A4, SLC26A6, SLC26A9, SLC27A2, SLC27A4, SLC27A5, SLC29A1, SLC2A2, SLC30A2, SLC30A7, SLC30A8, SLC30A9, SLC31A1, SLC31A2, SLC34A1, SLC34A2, SLC34A3, SLC35A1, SLC36A2, SLC36A4, SLC37A2, SLC38A2, SLC38A3, SLC38A7, SLC38A9, SLC39A11, SLC39A14, SLC40A1, SLC41A1, SLC44A1, SLC46A1, SLC51B, SLC5A11, SLC5A12, SLC6A17, SLC7A10, SLC7A11, SLC7A9, SLC9A6, SLC9B2, SLCO1B1, SLIT3, SLITRK1, SLU7, SLX1A, SMAD2, SMAD4, SMAD6, SMARCAL1, SMC2, SMC4, SMCR8, SMR3B, SMYD1, SNAPC1, SNAPC5, SNAPIN, SNF8, SNRNP70, SNW1, SNX33, SORBS1, SORBS3, SOST, SOX4, SOX8, SPACA3, SPACA6, SPAG5, SPATA18, SPDEF, SPINK5, SPINT2, SPINT3, SPO11, SPON1, SPON2, SPPL3, SPRED1, SPRY1, SPRY2, SPRY3, SPTLC1, SRA1, SRF, SRR, SRSF10, SSBP3, SSTR2, ST3GAL6, ST6GALNAC2, ST6GALNAC3, STAG1, STAG2, STAM2, STAMBP, STAP1, STARD10, STARD3, STARD4, STEAP2, STIMATE, STIP1, STK25, STK39, STMN2, STOM, STOX1, STRAP, STUB1, STX1B, STX6, SUGT1, SULF1, SULT4A1, SUN1, SUN2, SUPT16H, SUPT20HL1, SVIP, SWAP70, SYCE1L, SYCP2, SYF2, SYNE2, SYNE3, SYNE4, SYNPO, SYT2, SYT6, SZT2, TAB1, TAC4, TADA3, TAF6L, TAFA3, TAMM41, TANK, TAP1, TAPT1, TARDBP, TBC1D20, TBC1D32, TBC1D3K, TBK1, TBPL2, TBR1, TBX21, TCAF2, TCF23, TCIRG1, TDRD9, TDRKH, TEN1, TENT2, TENT4A, TESK2, TFIP11, TGFB1, TGFB2, THEM5, THOC2, TICAM1, TIMM13, TIMM23, TIMM23B, TIMM8A, TIRAP, TKFC, TLR6, TLR7, TMC2, TMC8, TMED10, TMED2, TMEFF2, TMEM131L, TMEM145, TMEM170A, TMEM170B, TMEM225B, TMEM86A, TMOD4, TMPRSS6, TNC, TNFRSF21, TNFSF13B, TNIP1, TNK2, TNPO2, TOB1, TOM1, TOM1L1, TOMM20L, TOMM6, TOPAZ1, TOPORS, TP53, TPH2, TPK1, TPP1, TPPP, TRAF3IP2, TRAIP, TRAK1, TRAP1, TRAPPC8, TRDN, TREH, TREM2, TREX1, TRIB1, TRIM10, TRIM13, TRIM16, TRIM22, TRIM28, TRIM32, TRIM37, TRIM38, TRIM40, TRIM58, TRIM6, TRIM71, TRIM9, TRIOBP, TRMT10C, TRMT61A, TRNT1, TRPM4, TRPV3, TSC22D3, TSFM, TSHZ1, TSKU, TSPAN1, TSPAN2, TSPAN32, TSPAN5, TSPY10, TSTD1, TTBK2, TTC19, TTC21A, TTC39B, TTL, TTLL5, TUBA1B, TUBGCP2, TUBGCP3, TUSC2, TUT4, TWF2, TXN2, TXNDC9, TXNIP, TXNRD2, TYMP, UBA7, UBD, UBE2C, UBE2E3, UBE2T, UBE4B, UBQLN2, UBR1, UBR3, UBR5, UBXN2B, UCKL1, UFC1, UFL1, UGCG, UGT1A10, UGT1A8, UGT2A1, UGT2B28, UHMK1, UHRF2, UNC13B, UNC5B, UPP2, UPRT, UQCR11, UROC1, USH1C, USH1G, USP16, USP17L10, USP18, USP19, UST, UTP20, UTS2, VANGL2, VAT1, VAV3, VAX1, VAX2, VCAN, VEGFD, VMA12, VMA21, VPS13C, VPS26C, VPS28, VPS39, VPS4A, VRK1, VSIG4, VSTM2A, VTI1A, VTI1B, WAPL, WARS2, WASF2, WASF3, WASHC1, WBP2, WDFY3, WDR4, WDR43, WDR5, WDR70, WFIKKN1, WIPI2, WRNIP1, WTIP, WWC1, WWP2, WWTR1, XIAP, XKR4, XKR6, XRCC6, YAF2, YAP1, YME1L1, YWHAQ, ZBTB1, ZBTB33, ZBTB42, ZBTB46, ZBTB7B, ZC3H11D, ZDHHC15, ZDHHC21, ZDHHC3, ZFAND2B, ZFPM1, ZFPM2, ZGLP1, ZHX2, ZMPSTE24, ZMYND11, ZMYND8, ZNF274, ZNF366, ZNF451, ZNF473, ZNF488, ZNF593, ZNHIT1, ZPBP2, ZRANB1, ZSCAN4, ZSWIM2
Column: bt-30-1-98-supple2.xlsx-GO_BP-CHD1

Paper: PMC8724844 (part 8 of 138)
